Gene lists read by software from the paper's tables and supplementary files (Rummagene). Names were converted to human gene symbols, whatever the organism studied; row order is not kept.

Genes (9): ABCG2, DDIT3, FUT1, GAPDH, GOLGA2, RAB20, ST3GAL1, STX3, WIPI1
Column: 41419_2024_6817_MOESM1_ESM.docx-1-Genes

Paper: PMC11180190
